Paper: PMC8292482 (part 1 of 4)
Source: Rummagene, which extracts columns of genes from supplementary tables. Genes are given as human symbols even where the study used another organism, and not in the table's order.

Column: 41598_2021_92993_MOESM4_ESM.xlsx-sTable4-Unnamed_1
Caption: Erbb4, Epha7, Epha4, Dlgap1, Dgki, Cdkl5, Cacna1c, Atp2b2, Ank2, Als2, Add3, Adcy8 (Supplementary Table **S4**)  Supplementary Table S4
Genes (23): ADCY8 ADD3 ALS2 ANK2 ATP2B2 CACNA1C CDKL5 DGKI DLGAP1 EPHA4 EPHA7 ERBB4 GRM3 IGSF11 ITGA8 LYN PDLIM5 PRKCZ PTPRD RS1 SORCS2 STXBP5 SYT1

Column: 41598_2021_92993_MOESM3_ESM.xlsx-sTable3-Unnamed_11
Caption: for WLI included locomotion, behavior, nervous system development, neuron projection and neurogenesis (Supplementary Table **S3**)  Supplementary Table S3
Genes (21): ABCB5 ABCC4 ACBD3 ACE2 ADA ADAM22 ADAMTS20 ADCY8 ADD3 ADGRB3 ADGRG1 AFTPH AKAP13 AKT2 ANK2 ARAP2 CACNA1B CAPN6 DAAM1 EPHB2 PARD3

Column: 41598_2021_92993_MOESM3_ESM.xlsx-sTable3-Unnamed_12
Caption: for WLI included locomotion, behavior, nervous system development, neuron projection and neurogenesis (Supplementary Table **S3**)  Supplementary Table S3
Genes (36): AARSD1 ABCB5 ABCC2 ABCG5 ACBD3 ACE2 ADA ADAM22 ADCY8 ADD3 ADGRB3 ADGRG1 AFF3 AGRP AK8 AKAP13 AKT2 ALS2 AMBRA1 ANK2 ANXA8 APBA1 APP ARHGEF10 ARPP19 ATOH1 CACNA1C CACNA1E CAP1 CFAP44 DAB2IP DCTN4 EPHA7 GAP43 GRIA2 PRKCZ

Column: 41598_2021_92993_MOESM3_ESM.xlsx-sTable3-Unnamed_13
Caption: for WLI included locomotion, behavior, nervous system development, neuron projection and neurogenesis (Supplementary Table **S3**)  Supplementary Table S3
Genes (41): ABCB5 ABCC2 ABCC4 ABCG5 ACE2 ADA ADAM22 ADD3 ADGRB3 ADGRG1 AFF3 AGRP AK8 AKAP13 AKT2 ALS2 AMOTL1 ANK2 APBA1 APP ARHGEF10 ASIC2 ASS1 ATOH1 ATP6V0D1 ATP8A2 CACNA1B CACNA2D1 CAP1 CDKL4 CDKL5 CEP57 CLASP1 DAPK1 DPP6 EEA1 FGF13 FSCN1 GAB1 GRID2 PTPRD

Column: 41598_2021_92993_MOESM3_ESM.xlsx-sTable3-Unnamed_14
Caption: for WLI included locomotion, behavior, nervous system development, neuron projection and neurogenesis (Supplementary Table **S3**)  Supplementary Table S3
Genes (51): ABCC10 ABCC2 ABCC4 ABCC5 ACBD3 ACE2 ADA ADAM22 ADCY8 ADGRB3 AFTPH AIM2 AK8 AKAP13 AKT2 ALG6 ALS2 AMBRA1 AMOTL1 ANK2 APBA1 APP ARHGEF10 ARHGEF15 ARID1B ASS1 ASXL1 ATM ATP6V0D1 ATP8A2 AZIN2 B3GAT2 BMP7 CACNA1E CACNA2D4 CAP1 CD9 CDKL5 CGNL1 CLASP2 DNAAF1 EIF2AK4 EPHA4 FGF12 GRB10 GRM1 IQGAP2 KCNE2 LPP MAGI2 SH3GL1

Column: 41598_2021_92993_MOESM3_ESM.xlsx-sTable3-Unnamed_15
Caption: for WLI included locomotion, behavior, nervous system development, neuron projection and neurogenesis (Supplementary Table **S3**)  Supplementary Table S3
Genes (48): ABCC4 ABCC5 ABCG5 ACBD6 ACE2 ADA ADCY8 ADGRB3 AGBL1 AKT2 ALS2 AMBRA1 ANK2 ANKH ANXA8 APP ARID1B ASIC2 ATOH1 ATP2B2 AZIN2 B3GAT2 B4GALNT4 BCL2L10 BRINP2 BRSK1 C5AR2 CACNA1C CACNA2D1 CACNB1 CD9 CD99L2 CDKL5 CLASP2 COL14A1 COL4A5 DAAM1 DAPK1 DNAH8 ERN1 FGF13 FSHR GRM6 IRS1 KCNJ2 MLPH NLGN1 STXBP5

Column: 41598_2021_92993_MOESM3_ESM.xlsx-sTable3-Unnamed_16
Caption: for WLI included locomotion, behavior, nervous system development, neuron projection and neurogenesis (Supplementary Table **S3**)  Supplementary Table S3
Genes (60): ABCC4 ABCC5 ACE2 ACSM3 ADAM22 ADCY8 ADD3 ADGRD1 ADPRHL1 AKAP13 AKT2 ALS2 AMBRA1 ANK2 ANKH ANO10 APBA1 APP ARHGEF10 ARHGEF15 ASIC2 ATM ATP2B2 ATP6V0D1 ATP8A2 B3GAT2 B3GNT6 BMP7 BRINP3 BRWD3 C5AR2 CACNA1B CACNA2D4 CALN1 CAP1 CD9 CD99L2 CDH12 CDK5RAP2 CDKL5 CGNL1 CTSZ DAAM1 DAB2IP DAPK1 DNAJB13 DYRK1B EDN1 FXN GRM3 GRM8 HMGB1 MAP4K1 MCF2L MYH4 NCS1 NEDD4L NOX4 PTEN SYT1

Column: 41598_2021_92993_MOESM3_ESM.xlsx-sTable3-Unnamed_17
Caption: for WLI included locomotion, behavior, nervous system development, neuron projection and neurogenesis (Supplementary Table **S3**)  Supplementary Table S3
Genes (56): ACE2 ACSM3 ADA ADCY8 ADGRB3 ADGRG1 AGBL1 ALS2 AMOTL1 ANK2 ANO4 APBA1 APMAP APP ARFGEF3 ARHGAP5 ARHGEF10 ARID1B ATOH1 ATP2B2 ATP6V0D1 B3GNT6 B4GALNT3 BMP7 BRINP2 BRSK1 C2CD3 C5AR2 CACNA1C CACNB1 CAP1 CAPN8 CD99L2 CDH12 CDKL5 CGNL1 CLASP2 DACH1 DCDC2 DGKI EIF2AK4 EPHA4 GRM1 HOMER1 IRS1 KCNE2 MAP7 MAPK8 MYO10 MYO1B NEDD4L OPRM1 PDE4D PDLIM5 SHANK2 SYT9

Column: 41598_2021_92993_MOESM3_ESM.xlsx-sTable3-Unnamed_18
Caption: for WLI included locomotion, behavior, nervous system development, neuron projection and neurogenesis (Supplementary Table **S3**)  Supplementary Table S3
Genes (54): ACP1 ADA ADCY8 ADPRHL1 AGRP AKAP13 AKT2 ALS2 AMBRA1 ANK2 ANXA8 APBA1 APP ARHGAP19 ARHGAP5 ARHGEF10 ARHGEF15 ATP2B2 ATP6V0D1 AZIN2 B4GALNT3 BCL2L10 BRINP2 BRINP3 CACNA1B CACNA1C CAMK1D CAP1 CASD1 CD9 CDH12 CDKL5 CGNL1 CLASP2 CNTN6 COL25A1 DCTN4 DPP10 EDN1 EPHA4 EPHA7 EVI5 GRM6 KALRN KCNIP1 MAPK8 MYO1B NCKAP5 NEDD4L PARD3 PDPK1 PRKCZ SCN1A TPCN1

Column: 41598_2021_92993_MOESM3_ESM.xlsx-sTable3-Unnamed_19
Caption: for WLI included locomotion, behavior, nervous system development, neuron projection and neurogenesis (Supplementary Table **S3**)  Supplementary Table S3
Genes (57): ACSM1 ADAM22 ADCY8 AIM2 AKT2 ALS2 AMOTL1 APBA1 APP ARHGAP42 ARHGEF10 ARHGEF33 ARID1B ASIC2 ASS1 ATL2 ATP8A2 BRINP3 BRSK1 C2CD3 CACNA1C CADPS CALN1 CAP1 CD9 CD99L2 CDH11 CDH12 CDH13 CDK5RAP2 CDKL5 CLASP2 CNKSR2 CNTN6 COL26A1 CTNNA3 CTSZ CYRIB DAAM1 DAB2IP DPP6 DUSP22 EPHA7 EPHB2 ERBB4 EXOC4 FGF13 HTR2C NEDD4L NLGN1 NUMA1 PARD3 PARVA PDPK1 PRKCQ PSTPIP1 SCN2B

Column: 41598_2021_92993_MOESM3_ESM.xlsx-sTable3-Unnamed_20
Caption: for WLI included locomotion, behavior, nervous system development, neuron projection and neurogenesis (Supplementary Table **S3**)  Supplementary Table S3
Genes (64): ACSM3 ADCY8 AFP AKR7A3 ALS2 AMBRA1 ANK2 APP ARAP2 ARHGAP42 ARHGEF10 ARHGEF15 ARID1B ARIH1 ASCC1 ASIC2 ATM ATP10A ATP13A5 BCL2L10 BRSK1 CAMK1D CAP1 CASD1 CD9 CD99L2 CDH11 CDK5RAP2 CDKL5 CEP57 CLASP2 CLCA4 COL25A1 COL26A1 COL5A3 CTNNA3 CUX1 CYRIB DGKI DNER DNM3 DUSP10 EDN1 EPHA4 ERBB4 EXOC6B FARP1 FGF12 FGF13 FLT1 FSHR FSTL4 GABRB1 KALRN NRXN2 OPRM1 PARD3B PARVA PDE4D PRC1 PRKCQ PRKCZ ROR1 SGCD

Column: 41598_2021_92993_MOESM3_ESM.xlsx-sTable3-Unnamed_21
Caption: for WLI included locomotion, behavior, nervous system development, neuron projection and neurogenesis (Supplementary Table **S3**)  Supplementary Table S3
Genes (64): ADA AFTPH AGBL1 AMBRA1 AMOTL1 ANK2 ANKH ANKMY1 APBA1 ARHGAP5 ARHGEF15 ARID1B ARPP19 ASS1 ASXL1 ATM ATOH1 ATP10D ATP2A3 ATP2B2 BMP7 CACNA1B CAMK1D CCDC47 CCT7 CD99L2 CDH11 CDH13 CDKL5 CEP57 CHD4 CLASP2 CLCN5 CNKSR2 COL14A1 COL5A3 CTNNA3 CTSZ CYRIB DAB2IP DCTN4 DLGAP1 DNM3 DUSP10 DUSP22 ERN1 FARP1 FGF13 FLT1 FRYL FSCN1 FXN GABRG3 IGF1 IPO11 KLHL1 PDE4D PIK3C2B PLCB1 PRKCZ RAF1 SCN1A SPAG1 SYNPO2

Column: 41598_2021_92993_MOESM3_ESM.xlsx-sTable3-Unnamed_22
Caption: for WLI included locomotion, behavior, nervous system development, neuron projection and neurogenesis (Supplementary Table **S3**)  Supplementary Table S3
Genes (59): ADD3 AKAP13 ANK2 ANKRD33 ANKS1B APP ARID1B ARNT2 ASIC2 ATOH1 ATP13A5 ATP2B2 ATP6V0D1 BCL2L10 BRINP2 CACNA1C CADPS CDH11 CDH13 CDK5RAP2 CDKL5 CHST11 CLASP1 CLASP2 CLCN5 CNTN6 CNTNAP4 COL25A1 CTNNA3 CUX1 DAB2IP DCDC2 DGKI DNAH11 DNER DTX1 DYNC2H1 EDN1 EPHA4 FARP1 FLT1 FLT3 FRMD4B GATM GLRA3 IPO11 IQGAP2 LMX1A LPP LRP1 PLD1 REM2 RHOJ RRAS2 SCN1A SCN2B SHANK2 SPAG16 TRIP6

Column: 41598_2021_92993_MOESM3_ESM.xlsx-sTable3-Unnamed_23
Caption: for WLI included locomotion, behavior, nervous system development, neuron projection and neurogenesis (Supplementary Table **S3**)  Supplementary Table S3
Genes (63): AFMID AKT2 ANKRD40 ANO10 ANO3 ANO4 APP ARID1B ATM ATP2A3 ATP2B2 ATP6V0D1 ATP8A2 BFAR BRINP3 C2CD3 C5AR2 CADPS CAP1 CCT7 CD9 CDKL5 CEP57 CHST9 CLASP2 CNKSR2 CNTN5 CNTN6 CNTNAP4 COG5 COL25A1 CPAP CUX1 DAB2IP DCDC2 DHFR DLGAP1 DNM3 DTX1 DUSP10 EMX1 EPHA7 EPHB2 ERBB4 FGF13 FLT3 FSCN1 FSTL4 GDF15 GRID2 IQGAP2 KCNJ2 KIF3B MEIS1 MLPH MYOCD PLEK RPS6KA5 SCN2B SGCD SHISA6 SPAG17 TANK

Column: 41598_2021_92993_MOESM3_ESM.xlsx-sTable3-Unnamed_24
Caption: for WLI included locomotion, behavior, nervous system development, neuron projection and neurogenesis (Supplementary Table **S3**)  Supplementary Table S3
Genes (59): AFP ALS2 ANKMY1 ANKS1B ANO4 ANXA8 APBA1 ARHGEF15 ASCC1 ATP10A ATP2B2 ATP8A2 AZIN2 BCL2L10 BLK BRSK1 C2CD3 C5AR2 CACNA1C CADPS CDK5RAP2 CDKL4 CDKL5 CEP57 CEP78 CFAP44 CLASP1 CLEC16A CNTNAP4 COL19A1 COL25A1 COL26A1 DAB2IP DCDC2 DNAH1 DPP6 DUSP10 DUSP22 EFHD1 EPHA4 ERBB4 ETS1 FRMD4B FSCN1 GAB1 GABRB1 GRM1 GTF2H3 KCNIP1 KIF3B LRP1 MYH4 NEDD4L NEGR1 RS1 SGCD STX4 TPPP3 UVRAG

Column: 41598_2021_92993_MOESM3_ESM.xlsx-sTable3-Unnamed_25
Caption: for WLI included locomotion, behavior, nervous system development, neuron projection and neurogenesis (Supplementary Table **S3**)  Supplementary Table S3
Genes (54): AFTPH AMOTL1 ANO3 ANXA8 APBA1 APP ASS1 ATP10D ATP2B2 B3GAT2 BCL2L10 BMP7 CAMK1D CAPN8 CCT7 CD9 CDKL5 CGNL1 CHST11 CLCN5 CLEC16A COL4A5 COQ6 CPE CROCC CTSZ CYRIB DCDC2 DHFR DNAH1 DNAH11 DPP6 DUSP22 DYNC2H1 EDN1 EIF2AK4 EPHA4 EPHA7 EPHB2 FSCN1 GAB1 GABRG3 GKAP1 GRM3 GRM6 IGSF11 KCNQ3 MCF2L MKKS MYL6B MYO10 NPAS2 NTRK3 SDCBP2

Column: 41598_2021_92993_MOESM3_ESM.xlsx-sTable3-Unnamed_26
Caption: for WLI included locomotion, behavior, nervous system development, neuron projection and neurogenesis (Supplementary Table **S3**)  Supplementary Table S3
Genes (61): AKAP13 ANK2 APBA1 ARAP2 ARFGEF3 ARHGEF10 ATP13A5 ATP2B2 B3GNT6 BLK BRINP2 BRSK1 CACNA1C CD9 CDH11 CDK5RAP2 CDKL4 CDKL5 CDKN2B CEP57 CHD4 CLEC7A CNKSR2 COG5 COPS4 CUBN CUX1 CYB561 DAB2IP DNAAF1 DNAH1 DNAH11 DTX1 DUSP10 EDN1 EIF2AK4 EMX1 EPHA4 EPHA7 EPS15 ERBB4 ETS1 FLT1 FSHR GAB1 GAP43 GRB10 HOMER1 IGSF11 IQGAP2 KCNJ2 LYN MCF2L MLPH MYO10 NLGN1 NOX4 NPC1 PARD3 PDLIM5 SNX20

Column: 41598_2021_92993_MOESM3_ESM.xlsx-sTable3-Unnamed_27
Caption: for WLI included locomotion, behavior, nervous system development, neuron projection and neurogenesis (Supplementary Table **S3**)  Supplementary Table S3
Genes (57): AKT2 ANKS1B APP ARHGAP42 ARHGAP5 ARHGEF15 ARIH1 ATP6V0D1 B4GALNT3 BMP7 BRINP3 C2CD3 CACNA1B CADPS CD99L2 CDH12 CDKL5 CHD4 CLASP2 CLCN5 CNTN5 CNTN6 CPE CTNNA3 CUX1 CYRIB DAB2IP DDX39B DLGAP1 DNAH11 DNAH8 DUSP10 DUSP22 EFHD1 EPHA4 EPHA7 ERBB4 ETS1 FSTL4 GAB1 GNAT2 HTR2C IGF1 IGSF11 ITGA8 KCNE2 LIN7A MAP4K1 MLPH MYO16 NTRK3 OPRM1 PARD3B PDE4D PLXNA4 RAB3GAP2 SNX27

Column: 41598_2021_92993_MOESM3_ESM.xlsx-sTable3-Unnamed_28
Caption: for WLI included locomotion, behavior, nervous system development, neuron projection and neurogenesis (Supplementary Table **S3**)  Supplementary Table S3
Genes (61): ALDH6A1 ANO3 ARAP2 ARHGAP5 ARID1B ASIC2 ASS1 ATP8A2 BCL2L10 BRINP2 BRSK1 CAMTA1 CD99L2 CDK5RAP2 CDKL5 CHD4 CIDEA CLASP2 CNKSR2 CNTNAP4 COL14A1 CST7 CYRIB DAAM1 DAPK1 DCDC2 DMRT1 DMXL2 DNAH6 DNAJB13 DUSP10 DUSP22 EDN1 EFHD1 EIF2AK4 EPHA7 EPHB2 ERBB4 EXT1 FAR2 FARP1 FBN1 FLT1 GABRB1 GLUL GRID2 IAPP IRS1 ITGBL1 KCNJ2 LYN MAPK8 MYH4 MYO1B ODAM OXR1 PEX14 PRKCZ RAB3GAP2 RAF1 SNX29

Column: 41598_2021_92993_MOESM3_ESM.xlsx-sTable3-Unnamed_29
Caption: for WLI included locomotion, behavior, nervous system development, neuron projection and neurogenesis (Supplementary Table **S3**)  Supplementary Table S3
Genes (58): ALS2 APBA1 ARHGAP42 ARHGEF10 ASXL1 ATM ATP13A5 BFAR BLK BRINP3 CAMK1D CCDC3 CDH12 CDKL5 CLASP2 CLCN5 CNKSR2 CNTN6 COL25A1 COL4A5 DAPK1 DARS1 DHFR DNER DNM3 DUSP10 EDN1 EIF2AK4 EPHA4 ETS1 EXT1 FARP1 FBN1 FGF13 FIS1 FLT1 FLT3 FSHR GABRB1 GAP43 GLI3 GRM1 IGF1 KALRN KCNJ2 LRP1 MAST2 MTMR2 NOX4 PAM PARD3 PBX3 PSTPIP1 RAF1 RASSF5 SCN10A SLIT3 SYT1

Column: 41598_2021_92993_MOESM3_ESM.xlsx-sTable3-Unnamed_30
Caption: for WLI included locomotion, behavior, nervous system development, neuron projection and neurogenesis (Supplementary Table **S3**)  Supplementary Table S3
Genes (60): AMBRA1 APP ARHGEF10 ASB3 ATOH1 ATP2A3 ATP2B2 BRINP3 BRSK1 CCDC47 CCL25 CDK5RAP2 CEP57 CNKSR2 CNTNAP4 COL25A1 CTSZ CYRIB DAAM1 DARS1 DCDC2 DGKI DNM3 DTX1 DUSP10 DUSP22 DYNLL2 EPHA4 EPHA7 ERBB4 EXT1 FARP1 FGF13 FLT1 FLT3 FSTL4 GABRB1 GABRB3 GALNT13 GLI3 GNAT2 GRM6 ICOS IL24 KCNK10 LIN7A LYN MKKS MKNK2 NCS1 PARD3 PARD3B PDE1B PDLIM5 RASSF5 RHOD SCN1A SRGAP3 SYT1 SYT9

Column: 41598_2021_92993_MOESM3_ESM.xlsx-sTable3-Unnamed_31
Caption: for WLI included locomotion, behavior, nervous system development, neuron projection and neurogenesis (Supplementary Table **S3**)  Supplementary Table S3
Genes (58): AMOTL1 ARHGEF15 ASB5 ASXL1 ATP10A ATP2B2 BRSK1 BRWD3 CACNA1B CAMK1D CDH11 CDKL5 CGNL1 CNTNAP4 COL5A3 CTSZ CUBN CUX1 DAB2IP DCTN4 DGKI DMC1 DPY19L2 DUSP10 DYNC2H1 EDN1 EPHA4 EPHA7 ERBB4 ETS1 EXT1 FGF13 FRYL GAB1 GABRB1 GABRB3 GALNT15 GALNT16 GRID2 GRIK1 HOMER1 ICOS IGF1 KLHL1 LPP LRP1 MYH4 MYOCD NTRK3 PDE4D PDLIM5 PITX3 PRKCZ RHOJ SHANK2 SRGAP3 STXBP5 WDFY3

Column: 41598_2021_92993_MOESM3_ESM.xlsx-sTable3-Unnamed_32
Caption: for WLI included locomotion, behavior, nervous system development, neuron projection and neurogenesis (Supplementary Table **S3**)  Supplementary Table S3
Genes (59): ANGEL2 ARHGEF33 ATF7 ATP10D ATP13A5 B3GAT2 C2CD3 CACNA2D1 CCDC3 CDH13 CGNL1 CLASP2 COQ6 CTSZ CUX1 CYRIB DAB2IP DAPK1 DGKI DLGAP1 DNAH1 DUSP10 DYNC2H1 DYSF EFHD1 EPHA4 EPHB2 ERBB4 EXT1 FAM161B FARP1 FLT1 FRYL FSTL4 GABRB3 GALNT18 GALNTL6 GAP43 GLUL GRM3 HDAC9 HPCA IGF1 IGSF11 LMX1A LYN MYH4 MYO1B NEDD9 PAK5 PDPK1 PLEK PLEKHA7 PSTPIP1 PTEN SHISA6 STXBP5 TBC1D10A TNFAIP2

Column: 41598_2021_92993_MOESM3_ESM.xlsx-sTable3-Unnamed_33
Caption: for WLI included locomotion, behavior, nervous system development, neuron projection and neurogenesis (Supplementary Table **S3**)  Supplementary Table S3
Genes (59): ANK2 ARIH1 ATL2 ATP13A5 ATP2A3 CADPS CALN1 CCDC47 CEP57 CLASP2 COX10 CPAP CTSZ CUX1 DAB2IP DARS1 DCDC2 DGKI DLGAP1 DNAH11 DTNB DTX1 DYSF EIF2AK4 EMID1 EMX1 ENKUR EPHA7 ETS1 EXT1 FARP1 FER FGF13 FSCN1 FSTL4 GABRB1 GKAP1 GNAT2 GOLIM4 GRM3 HTR4 IDH2 IGF1 IGSF11 INPP5J ITGA8 MEIS1 MEOX2 NEDD4L NOX4 NTRK3 PDPK1 PRKCZ RHOD ROR1 SCN1A SMDT1 TBC1D10A TBCK

Column: 41598_2021_92993_MOESM3_ESM.xlsx-sTable3-Unnamed_34
Caption: for WLI included locomotion, behavior, nervous system development, neuron projection and neurogenesis (Supplementary Table **S3**)  Supplementary Table S3
Genes (59): ANKRD33 ARNT2 ATM ATP2B2 ATP6V0D1 CAP1 CAPN8 CASD1 CCDC47 CCNYL1 CFAP44 CHN2 CLCN5 CUX1 DAAM1 DAB2IP DAPK1 DCDC2 DGKI DHFR DNAH11 DNAH6 DUSP10 EMX1 EPHA4 ERBB4 EXT1 FARP1 FGD4 FGF13 FLT1 FSCN1 GAB1 GABRB1 GABRB3 GLI3 GPAM GRID2 GSAP HTR4 ICOS IL24 INPP5J ITGA8 ITGAE KALRN MGAT5 MRAP2 NEDD9 PARD3 PDGFC PHKB PTK7 PTPRD RHOJ SH3GL1 SNAP25 TBCK XPO1

Column: 41598_2021_92993_MOESM3_ESM.xlsx-sTable3-Unnamed_35
Caption: for WLI included locomotion, behavior, nervous system development, neuron projection and neurogenesis (Supplementary Table **S3**)  Supplementary Table S3
Genes (56): ANKS1B ARPP19 ATOH1 ATP8A2 BACH2 CAPN8 CCDC3 CCT7 CD36 CDH11 CHST11 CNKSR2 CYRIB DAAM1 DAB2IP DARS1 DCDC2 DHFR DMC1 DPP6 DUSP22 DYRK1B EPHA4 EPHA7 EPHB2 ETS1 FGF13 FRYL FSCN1 GABRB3 GABRG3 GALNT13 GLI3 GRM6 HDAC9 ICOS ITGA8 ITGAE ITGBL1 KALRN KCNE2 KCNJ2 KCNQ3 MITF NEGR1 NOX4 PARD3B PDPK1 PRKCQ RS1 S1PR1 SCN1A SORCS2 SPECC1 UCHL1 XPO1

Column: 41598_2021_92993_MOESM3_ESM.xlsx-sTable3-Unnamed_36
Caption: for WLI included locomotion, behavior, nervous system development, neuron projection and neurogenesis (Supplementary Table **S3**)  Supplementary Table S3
Genes (59): APBA1 ASAH1 ATP8B4 BACH2 C2CD3 CCDC47 CCT7 CDH12 CDH13 CIAPIN1 CIBAR2 CLEC16A CNTN6 CPE DAB2IP DCDC2 DGKI DLGAP1 DNAH1 DNAH11 DUSP10 EIF2AK4 EPAS1 EPHB2 EPS15 ERBB4 EXT1 FAM161B FGF13 FRYL FSHR FSTL4 GAB1 GALNT15 GAP43 GLUL GRIP1 IDH2 ITGA8 ITGAE ITGBL1 JMJD1C KCNJ2 KLF7 KLHL1 LAMC1 LFNG LRP1 MKKS MYOCD NLGN1 NTRK3 PARVA POU1F1 PRKCZ SDCCAG8 SH3GL1 SSH2 SVIL

Column: 41598_2021_92993_MOESM3_ESM.xlsx-sTable3-Unnamed_37
Caption: for WLI included locomotion, behavior, nervous system development, neuron projection and neurogenesis (Supplementary Table **S3**)  Supplementary Table S3
Genes (56): APP ASB3 AZIN2 BCL2L10 C5AR2 CCZ1B CD9 CDKL4 CEP57 CLASP1 CNTNAP4 CRLF3 CROCC CYRIB DCDC2 DGKI DHFR DMC1 DNAH11 DPF3 DTX1 DUSP22 EPHA4 ERBB4 ESR1 ETV6 FARP1 FER FLT1 FSCN1 FSTL4 GABRB1 GALNT18 GJA4 GLI3 GRB10 INPP5J ITGAE KCNE2 KLHL1 KLHL21 LAMC1 LIMK1 LRP1 LYN MARCHF1 MYOCD NAV3 NPAS1 ODAM PDLIM5 PRKCQ PTK7 SORCS2 STRN SYNPO2

Column: 41598_2021_92993_MOESM3_ESM.xlsx-sTable3-Unnamed_38
Caption: for WLI included locomotion, behavior, nervous system development, neuron projection and neurogenesis (Supplementary Table **S3**)  Supplementary Table S3
Genes (56): ARHGEF10 ASS1 BACH2 BFAR CACNA1C CDH12 CDKL5 CEP57 CFAP44 CLEC7A COL4A5 CTC1 CYP19A1 DGKI DMC1 DNAH1 DNAH6 DTX1 DUSP10 EDEM2 EPHA7 ERLIN1 EXT1 FARP1 FER FGF13 FSCN1 FSTL4 GABRB1 GABRB3 GCNT2 GJB3 GLUL HMGB1 KALRN KCNE2 KCNH3 LHX2 LITAF LPAR3 LPP LRP1 MCTP1 MEOX2 MTMR2 NAV3 NEDD9 NPAS2 PAM PDPK1 PRKCZ RAF1 STXBP5 TLN2 TRIP6 TTC8

Column: 41598_2021_92993_MOESM3_ESM.xlsx-sTable3-Unnamed_39
Caption: for WLI included locomotion, behavior, nervous system development, neuron projection and neurogenesis (Supplementary Table **S3**)  Supplementary Table S3
Genes (54): ARHGEF15 ASXL1 BLK CADPS CDK5RAP2 CHD4 CHST11 CNTN5 CTNNA3 CYP19A1 DEPDC1B DNAH1 DNAH11 DNAJB14 DUSP10 DYRK1B EDN1 ERBB4 ERN1 FA2H FGF12 FLT1 FSCN1 FSHR GAB1 GABRB3 GABRG3 GAP43 GDF15 GLI3 GLRA3 GRB10 IGF1 KCNH3 KCNIP1 KLF7 LAMC1 LIMK1 LRP1 LYN MADD MGAT5 MTMR2 MYO10 NCS1 NEDD4L NEDD9 NOX4 NPC1 PARD3 PLEKHA7 RAB14 ROR1 SYT1

Column: 41598_2021_92993_MOESM3_ESM.xlsx-sTable3-Unnamed_40
Caption: for WLI included locomotion, behavior, nervous system development, neuron projection and neurogenesis (Supplementary Table **S3**)  Supplementary Table S3
Genes (52): ARID1B ATP2A3 BMP7 CAP1 CDKL5 CHST9 CIAPIN1 CLCN5 COL19A1 DARS1 DDAH1 DMRT1 DNAH11 DUSP22 EFHD1 EIF2AK4 ERBB4 ERN1 ETS1 FARP1 FRMD4B FSCN1 FSTL4 GABRB1 GAP43 GLI3 GNAT2 GOLIM4 GRIA2 GRIP1 HMGB1 IL17RA KCNIP1 KCNJ2 KLHL1 LMX1A LPP LYN MAGI2 MITF MTMR2 MYO16 NOS1 NOX4 NRXN2 NTRK3 OPRM1 PARVA PRKCZ RAF1 RPS6KA5 SYT9

Column: 41598_2021_92993_MOESM3_ESM.xlsx-sTable3-Unnamed_41
Caption: for WLI included locomotion, behavior, nervous system development, neuron projection and neurogenesis (Supplementary Table **S3**)  Supplementary Table S3
Genes (55): ARIH1 ATP2B2 BRSK1 CCT7 CEP57 CLASP1 COL24A1 COL25A1 DCTN4 DMXL2 DNAH6 DUSP10 DUSP22 EDN1 EEA1 EIF2AK4 EPHA4 ETS1 EVI5 FGF13 FLT1 FSCN1 GAB1 GABRB1 GABRB3 GLUL GNAT2 GRID2 GRIK1 GRIP1 GRM6 IFT80 IGF1 IL24 KCNJ2 KCNK12 LAMC1 LHX2 LPAR3 LRP1 MAN1A1 MAP7 MKKS MYO10 MYO16 NEDD4L NPC1 NTRK3 OXR1 PCSK5 PDE4D PDLIM5 PTK7 ROR1 SNRK

Column: 41598_2021_92993_MOESM3_ESM.xlsx-sTable3-Unnamed_42
Caption: for WLI included locomotion, behavior, nervous system development, neuron projection and neurogenesis (Supplementary Table **S3**)  Supplementary Table S3
Genes (55): ARNT2 BACH2 CACNA1B CD9 CGNL1 CLEC16A CLEC7A COL5A3 CPE CYRIB DGKI DNM3 DYNC2H1 DYRK1B EEA1 EPAS1 EPHA4 EPHA7 EXOC4 FLT3 FRYL GAP43 GLI3 GLUL GRB10 GRID2 GRM1 GRM3 HDAC9 IGF1 IL17RA ITGA8 ITGBL1 KCNK12 LAMC1 LFNG LIMK1 LRP1 LYN MCF2 MGAT5 MPDZ MYOCD MYT1L NEDD9 NUMA1 PARD3 PBX3 PCSK5 PDE4D PDLIM5 PDPK1 SCN1A SMARCC1 STK32B

Column: 41598_2021_92993_MOESM3_ESM.xlsx-sTable3-Unnamed_43
Caption: for WLI included locomotion, behavior, nervous system development, neuron projection and neurogenesis (Supplementary Table **S3**)  Supplementary Table S3
Genes (55): ARPP19 BRWD3 CACNA1E CACNB1 CD99L2 CHD4 CNTN5 COG5 COLEC12 CREB5 CYRIB DLGAP1 DYSF EEA1 ENPP1 EPHA4 EPHA7 EPS15 ERBB4 FGF12 FSTL4 GIMD1 GLUL GNAT2 GRIK1 GRM1 GRM7 HMGB1 HPCA IFT80 IL24 IRS1 LAMC1 LMX1A LRBA LRP1 LYN MEIS1 MTMR2 MYH4 MYO10 NAV3 NCS1 NEGR1 NOX4 OCA2 PDE1B PDE4D PDGFC PDLIM5 PLEK PRKCZ SDCCAG8 STK39 SULF2

Column: 41598_2021_92993_MOESM3_ESM.xlsx-sTable3-Unnamed_44
Caption: for WLI included locomotion, behavior, nervous system development, neuron projection and neurogenesis (Supplementary Table **S3**)  Supplementary Table S3
Genes (53): ASAH1 CACNA1C CACNA2D1 CADPS CDK5RAP2 CIDEA COL19A1 COPS4 COQ6 CST7 DTNB EIF2AK4 ELN EPHA4 EPHA7 EPS15 ERBB4 ERN1 FARP1 FGF13 GABRB1 GLUL GRB10 GRID2 GRIP1 GRM6 HOMER1 IDH2 IGF1 IQGAP2 ITGA8 ITGBL1 LPAR3 LRP1 LYN MAPKAP1 MTMR2 MYO1B MYO3B NEDD4L NEDD9 NOX4 NRXN2 NTRK3 OTOF PDE4D PDGFC PDPK1 PTK7 SH3GL1 STRN TBCK TCF4

Column: 41598_2021_92993_MOESM3_ESM.xlsx-sTable3-Unnamed_45
Caption: for WLI included locomotion, behavior, nervous system development, neuron projection and neurogenesis (Supplementary Table **S3**)  Supplementary Table S3
Genes (54): ASS1 CACNA2D4 CADPS CAMK1D CDKL5 CLASP2 COL24A1 CPE CTC1 CUBN CYRIB ELOVL3 EPHA4 EPHB2 EPS15 ERBB4 ETS1 EXOC4 FBL FBN1 FLT1 GABRB3 GRM3 HDAC9 HMGB1 HOMER1 HPCA IARS2 IL17RA IL1RAPL1 KIF3B LAMC1 LIN7A LYN MARCHF1 MCF2 MKKS MYO16 MYO3B NCS1 NEGR1 NOX4 NTRK3 NYAP2 PARD3 PCSK5 PDE8B PDPK1 PLEKHA7 PLXNA4 RHOD SORCS2 SYNPO2 TNNI3K

Column: 41598_2021_92993_MOESM3_ESM.xlsx-sTable3-Unnamed_46
Caption: for WLI included locomotion, behavior, nervous system development, neuron projection and neurogenesis (Supplementary Table **S3**)  Supplementary Table S3
Genes (52): ATP2A3 CACNB1 CAMTA1 CAP1 CGNL1 CNKSR2 CPE CST7 CYP19A1 EMX1 EPHA7 ESR1 ETV6 EXOC4 EXT1 FAM161B FARP1 FGD4 FGF12 FLT3 GLI3 HOMER1 HPCA HTR4 IARS2 IGF1 IL1RAPL1 IL24 INPP5J KIF3B KLHL21 LRP1 MEIS1 MEOX2 MKKS MTMR2 MYT1L NCS1 NFIB NRXN2 NTRK3 OPN1MW PARD3 PARD3B PDE6G PICALM PLXNA4 PTPRD RHOJ STX4 TLN2 TP53RK

Column: 41598_2021_92993_MOESM3_ESM.xlsx-sTable3-Unnamed_47
Caption: for WLI included locomotion, behavior, nervous system development, neuron projection and neurogenesis (Supplementary Table **S3**)  Supplementary Table S3
Genes (50): ATP2B2 CADPS CAPN6 CCT7 CIDEA CNTNAP4 CREB5 CYP19A1 CYRIB DACH1 ENPP1 EPS15 ERBB4 EXT1 FA2H FAF1 FAM161B FGD4 FLT1 FLT3 GAB1 GRIP1 IDH2 IGSF11 IL17RA INPP5J ITGBL1 KALRN KIF3B LYN MGAT5 MTMR2 MYO10 MYO16 NCS1 NECAB3 NLGN1 NYAP2 OPN1MW PAM PARD3 PARVA PCSK5 PEX14 PITX3 PLXNA4 RHOD S1PR1 TRIP6 VRK1

Column: 41598_2021_92993_MOESM3_ESM.xlsx-sTable3-Unnamed_48
Caption: for WLI included locomotion, behavior, nervous system development, neuron projection and neurogenesis (Supplementary Table **S3**)  Supplementary Table S3
Genes (52): B3GAT2 CAMK1D CCL25 CD9 CLASP2 COL14A1 CST7 CYRIB DAB2IP DDAH1 EPHA4 ERBB4 ERN1 FA2H FARP1 FER FGF13 FLT3 GDF3 GLI3 IGF1 IL24 INPP5J INVS ITGA8 KAZN KLF7 LAMC1 LPP MAP4K1 MEOX2 MITF MYO10 MYO16 MYO3B MYT1L NECAB3 NEDD4L NLGN1 NOS1 PARD3B PCSK5 PDE4D PDLIM5 PHLPP2 PLCB1 PLXNA4 PTPRD RHOD RHOJ SCN1A THBS2

Column: 41598_2021_92993_MOESM3_ESM.xlsx-sTable3-Unnamed_49
Caption: for WLI included locomotion, behavior, nervous system development, neuron projection and neurogenesis (Supplementary Table **S3**)  Supplementary Table S3
Genes (50): B4GALNT4 CCL25 CCNYL1 CDH12 CLCA4 COL22A1 CTC1 DAPK1 DDX39B DMXL2 EPHB2 FARP1 FBN1 FGD4 FIS1 FSCN1 GIMD1 GLI3 GLUL ITGBL1 KALRN KCNJ2 KLHL1 LAMC1 LIMD1 LRP1 LYN MAPK8 MGAT5 MYO16 MYOCD MYT1L NAV3 NCS1 NEDD4L NEGR1 NOX4 NPC1 NPFF PARVA PDE4D PDGFC PICALM PLXNA4 PTEN PTPRD RHOJ ROR1 RRAS2 SCN2B

Column: 41598_2021_92993_MOESM3_ESM.xlsx-sTable3-Unnamed_50
Caption: for WLI included locomotion, behavior, nervous system development, neuron projection and neurogenesis (Supplementary Table **S3**)  Supplementary Table S3
Genes (48): BACH2 CCNYL1 CCZ1B CDK5RAP2 CLCN5 COL25A1 CYP19A1 DARS1 DMRT1 DNAJC1 ESR1 FGD4 FGF12 FGF13 FLT1 FXN GLUL GRB10 HACD2 KCNE2 KCNQ3 KLF7 LAMC1 LHX2 LIMK1 LRP1 LYN MAP4K1 MAST2 MITF NAV3 NCS1 NEDD4L NEGR1 NTRK3 NUMA1 PCSK5 PDE5A PDPK1 PLD1 PLD3 PRKCZ RNF180 ROR1 RRAS2 RXFP2 S1PR1 SGCD

Column: 41598_2021_92993_MOESM3_ESM.xlsx-sTable3-Unnamed_51
Caption: for WLI included locomotion, behavior, nervous system development, neuron projection and neurogenesis (Supplementary Table **S3**)  Supplementary Table S3
Genes (51): CACNA1C CCZ1B CDH11 CDKL5 COL28A1 DACH1 DGKI DNAAF1 DNER F8 FGF13 FLT1 FRMD4B FRYL FSHR GABRB3 HMGB1 IPO11 KCNJ2 KLHL1 LIMK1 LIN7A LPP LYN MAP4K1 MAPK8 MEOX2 MKKS NCS1 NECAB3 NEDD4L NEDD9 NEGR1 NFIB NYAP2 OPRM1 OTOF PARD3 PDE4D PDPK1 PLXNA4 PROM1 PTK7 PTPRD RAB14 RTN4RL1 S1PR1 SCARB1 SCN1A SLC8B1 SPECC1

Column: 41598_2021_92993_MOESM3_ESM.xlsx-sTable3-Unnamed_52
Caption: for WLI included locomotion, behavior, nervous system development, neuron projection and neurogenesis (Supplementary Table **S3**)  Supplementary Table S3
Genes (52): CADPS CDH13 CDKN2A COG5 COL4A5 DDAH1 DHFR DNER DNM3 FAF1 FLT3 FRMD4B FSCN1 FSTL4 IARS2 IFT80 IGF1 IQGAP2 KIF3B KMT2D LIMK1 LMX1A LRFN5 LRP1 MAPK8 MAST2 MGAT5 MKNK2 MLPH MTMR2 MYOCD NEDD4L NEGR1 NLGN1 NOX4 NTRK3 PARD3B PARP10 PCSK5 PDE5A PDLIM5 PLEK PTPRD PTPRN2 PTPRZ1 RAF1 RXFP2 SCN1A SHANK2 SLC8B1 SRGAP3 SSH2
